Gene lists read by software from the paper's tables and supplementary files (Rummagene). Names were converted to human gene symbols, whatever the organism studied; row order is not kept.

Genes (25): A2M, AKR1B10, CALB2, CCND1, CYP4F11, CYP4F3, EDN2, ELK3, FGF2, GAPDH, HMGA2, IFI27, IFIT3, LGALS12, MCFD2, MUC16, MX2, OAS2, PLAAT2, RSAD2, SAA1, STX6, TP53INP1, TRIM22, XAF1
Column: DataSheet_1.doc-0-Genes
Caption: (GAPDH) using the comparative Ct method (2−ΔΔCt). The primers used are shown in the **Supplementary Table S1**  Click here for additional data file

Paper: PMC8317436
